Paper: PMC7910558
Source: Rummagene, which extracts columns of genes from supplementary tables. Genes are given as human symbols even where the study used another organism, and not in the table's order.

Column: 41467_2021_21535_MOESM3_ESM.xlsx-Fig6j-Unnamed_14; 41467_2021_21535_MOESM3_ESM.xlsx-Fig6j-Unnamed_15
Genes (33): HBA2 PPP1R3E B2M KDM4C EGLN3 RPS29 NARF PGK1 ACTB HBB VGLL4 PKM PMF1 RAPGEF6 LHX6 ENO1 RLF ANKRD37 NEMF BNIP3L CGGBP1 HACD1 ALDOA STC2 CARD14 HRAS ENPP1 GSTA4 SEMA4B HBA1 SLC40A1 GAPDH PNRC1

Column: 41467_2021_21535_MOESM3_ESM.xlsx-Fig6m-Unnamed_14
Genes (1398): SLFN11 CAST DNAH11 ARPC2 PTCH1 PLOD2 RIOK2 ESRRG PLEKHF2 AFDN CAT SORL1 UGP2 CRMP1 SPAG4 DSP XPNPEP1 NHLRC3 RDH13 ST3GAL1 RAB40C RIMKLA CYP26A1 RNF126 PRELID2 SERTAD2 ZFP36 GLT1D1 EPAS1 RAP2B RASAL1 WDR18 COBL KDM3A FOXN3 GNLY EYA2 NAV1 KCTD3 GPATCH1 SNAP29 CCDC85C JMJD6 NEDD9 RTN4 NEMF CLDND1 PC MDGA2 GAPVD1 MYO1B QSOX1 BAG3 SLC7A5 SCN4B CFAP54 TNFRSF11B LRRC10B KRCC1 PXDC1 UBE2G2 EOLA1 CISH FAM181A HSPB1 RMND5B KDM2A CTSD DOCK7 GPR146 ABHD2 NIM1K EPB41L4B PXDN BMPER WDR89 SLC4A7 ANXA2R MAPK1IP1L KCNH5 ANLN RHOB SLC29A3 TFF3 CP CENPX RIPK4 SPSB1 SNAI2 BMP6 PTRH2 DNAJB6 RNF157 RIN2 DOCK5 NCOR2 MZF1 ROBO1 CLK3 SLC35A4 SUSD4 SEMA5B LOXL1 ECH1 OR1I1 GPT2 CNKSR3 PEX11A LYN GEMIN7 MT1X LIF ADCY1 PADI3 MMD BHMT NFX1 TLE4 PREP JARID2 KRT80 DTNBP1 PPP1R15A AFF1 ZNF84 CRIP2 KCNV2 VPS35L HMGCL PPP2R5B FIGN EGLN3 CABLES1 KIF13B CUX1 SLC45A3 SLC9A1 CABIN1 LARGE1 ABTB3 KANK2 NR1H3 ULK1 WDR53 PLIN2 ASPRV1 EPO LDHA H4C16 HMG20B PLAC8 DERL1 NARS2 ARID3B FBXO42 ACTL7B KCTD15 DHRS3 FOXJ2 TLE6 THOC7 DDX41 VLDLR MEAF6 ZNRF1 VPS37B ATOSA GPR37L1 GADD45B SYNCRIP SYNDIG1 CTNND2 SRSF3 GHSR RIOK1 CALM1 EIF4B HS6ST1 ATP9A ARSA NRCAM MTFR2 DOK5 EIF3D SF3B2 ACOT1 SNAPC3 ECE2 THUMPD2 STRA6 TCFL5 LRRFIP1 SBNO2 ZNF778 OPA3 LDLRAD3 H3C10 CASK OTULINL BACH1 PDK3 COLGALT2 CD47 PAIP2 SLC41A2 FAM174B FOS H4C12 CYB561D2 MYOF RCOR2 ITGAE ATP5PO PRKCA DHRS2 ITGB1 TMEM74 ATP1A2 TPD52 VCF2 SLC39A14 SOX9 TLE1 MIF PALM2AKAP2 IER5 PARD6B KCMF1 TMEM141 MINAR1 CPXM2 URM1 HIPK3 SLC28A1 MRPL17 CYSLTR2 PRXL2B TAF4 GRM4 HAPSTR1 TMEM18 HIF3A DPT SPATC1L MTCH2 PTDSS1 PPP2R2A HNRNPL SRD5A3 KCNQ1 LFNG STK39 ABTB2 ALG10B GPER1 PHACTR4 CAPN9 FOXO3 MTBP SLC35E1 PTPDC1 C2orf72 MIDN TACR2 YWHAB GLOD5 ZNF33B DCAF13 GMPR CFAP251 ROR2 DYNC2I1 C14orf132 RNF24 FGD5 GALNT15 MKNK2 VDAC1 FAM234B ZCCHC3 XXYLT1 LDLRAD1 NAIF1 INCENP MYL10 KRT7 ENOSF1 USP28 PMEPA1 RPS29 RFPL4B ANKRD12 SERGEF SPRYD7 CHSY1 DPYSL4 BASP1 GRIA3 IARS2 ZSWIM5 FASLG NFIB ARHGEF10L CCND1 DAGLB UBE2Q1 MICB HK2 RPTOR SFT2D3 ZFHX3 FGD6 ZNF148 CPQ NLRP8 ZNF750 TCEANC FGF11 NXPH1 LPIN2 AKR1B1 SVIL PTPRB TBK1 KSR2 TMEM45A POLRMT FBRSL1 TFB1M TMSB10 JUNB GAL3ST1 DYNC1H1 NOP53 KRT8 SLC35E2B B3GNT6 PCBP1 PDZRN3 MORF4L2 TGFBR1 IMPDH1 ARFGEF3 MOB2 PITPNC1 VGLL4 TXN2 ODF1 CLDN23 CCNY IRS2 CLIP4 WASF2 EGFR HERC3 CCN5 TFAP2C SPINK1 SUMF1 NREP CAMK2A DOT1L TBX3 RNF223 IBA57 ZNF185 VMP1 SYN3 NYX SIAH2 GPR160 MACF1 PRMT7 DYNLRB1 ST3GAL4 PLD5 JPH2 KCNMA1 ZFP64 GBE1 ANG WDR45B CELF4 KLF4 GRIK4 DENND11 TESMIN ABCF1 RIC1 MYRFL ALKBH5 RAI1 E2F6 SRGAP1 CASP2 PTPRF DENND3 ERO1A BRK1 SSTR4 LRP5 TPI1 TPBG JOSD1 COL6A6 POGLUT3 TM4SF20 SERPINE3 CEMIP CCDC34 FLNB HES1 SLC38A1 CARHSP1 RBFOX1 RABL3 DNAH7 TSKU COL11A1 BNIP3 PLXNB2 HEG1 GREM2 PDGFC KRT86 SNX32 SLC25A43 DNAJC5B CTTN PGA5 PKM SRSF1 DDIT4 AREG CHML GATA4 ADGRG6 SPP2 ANKRD37 ERMP1 ARID2 IRX1 KCNS1 BCL10 PWWP2A LMAN1L MYADM DCAKD LONP1 ARHGAP24 CHD7 DRC9 GMNC AMZ1 IFNGR2 ZMYND8 MDM4 TBC1D9 SBK2 JPT2 YEATS2 ORAI3 GALNT5 IVNS1ABP GREB1 EI24 BCAS3 LTBP1 ETAA1 PNOC ZSWIM2 PRDM1 ANGPTL4 ENO1 IMMT RAC1 RNF183 ACSF3 AZIN1 SLC2A14 MSANTD3 KIAA1210 ESCO1 ZFPM1 P4HB TCIM SEMA3B ZNF395 MLPH STC1 PCF11 ARHGAP27 NKAIN1 NT5DC1 PDK1 EFEMP2 SKI PTPRD CEMIP2 SPIRE1 BLVRA HACE1 TRAM2 DUSP3 FASN RTL8A OXSM RASGRP1 KIF16B PARP16 DNAJC24 INHA AP5Z1 TRIM11 HIVEP2 PGM1 GRPEL1 HACL2 SMUG1 FANCM AFMID CLMB PGPEP1L NNMT PSMG4 NOD2 LNPK DAAM1 BHLHE41 RAD51B PFKL SEC24A ARK2C ADRM1 CCDC183 ANKZF1 TNIP2 HELB FAM162A SULT2B1 DPP6 PINK1 DUSP10 NBAS PLB1 PIK3R1 QTMAN ZNF704 SIGLEC6 ZBTB7B ZBTB25 IL17C PIM3 DAZL SIRPD TBC1D9B TRMU POU2F1 MED27 GPI PTP4A1 RAB6A TMEM65 HBP1 KLHL29 PDLIM4 EEF2K SOX12 EFHD1 KLF6 CA9 MYL4 ST8SIA6 RARA HILPDA TUBGCP2 KIF26A KAT2B LMNB1 ARLN BHLHE40 CPN2 BCCIP NRIP1 ELF3 ARRDC4 RAD51C RPRD2 FAHD1 CEACAM6 MNT SLC1A2 SMAD7 SPINK4 CDKAL1 SLC8A3 SLC13A1 IPMK MARCHF10 DEPTOR FXYD3 SOX2 STC2 RAI14 MUC1 SLC25A51 MIDEAS AK4 TSN PPFIBP2 TBX2 CTDSP1 SDK1 MRPS18A AKAP10 PDC CYP27C1 SH3GL1 MICALL2 KCNN1 VIPR2 ATG16L1 NHERF2 DTWD2 RNF227 TACC2 HCAR1 DDX50 INHBB SLCO2A1 SPATA13 NUDT18 QDPR C6orf132 FXYD6 DLG2 ASAP2 SEPTIN7 UBE2E1 LRFN5 NUP58 ATE1 NR4A1 ODAD1 CACNA1D AKT1 KLF10 RNF187 SH2D4A RNF185 BAHCC1 FEM1C NCKAP5 SPIN1 PTTG1IP CA4 FSCB C1orf116 FLRT1 MIMS1 WEE1 KLF3 SH3KBP1 EPHA3 PYGL SLC2A10 SEMA4D FBXO31 EHF MCAT INTS1 ARHGEF7 HBA1 PSD4 DNAH5 PDE4DIP NPR2 RARRES1 DHX40 DENND4B RAB11FIP5 CIP2A STAU2 PROC KPRP PER1 LOXL4 S100A16 RBPJ SAAL1 C1orf105 ASB2 TGFBI CRELD2 FNDC3B KDM4B CLDN3 CALR3 FN1 SPOPL BCKDHA SMARCA2 PTPN13 SINHCAF PSMD7 SLC7A2 TNFRSF6B AIPL1 SEPTIN9 UXS1 SYTL2 TNFAIP3 AGR3 ALDH3B1 DYNLL1 NFKB2 TRIM33 UAP1L1 FAM110C P4HA1 MOB3A ANXA2 AMIGO2 APOLD1 TFDP1 CYP24A1 MYO7A SLC38A4 EXO1 GPR157 RCOR1 ODR4 IGF1R VKORC1 RAPGEF4 ETS1 CAP2 PAPPA2 RAPGEF1 NT5C2 KCTD14 PPP1R3C NIBAN2 CACNA1I CCDC47 IFIT2 DOCK6 LMO7 LRRC27 UBL4B CDK2AP2 ID1 KHDRBS1 C1D GPRC5A DYRK1A PFKFB3 ELP3 C19orf33 CLDN4 TF LAG3 ATOH8 NARF BCAS1 ZNF707 VAPB CFDP1 CRKL CRYBG2 EMC9 EIF4A1 PDGFB SACK1B GUCY2D DUSP16 LPAR3 MAP3K6 PISD PACRG CHST7 TEX14 KDM4C PAIP2B ZNF407 PTPRM NSD1 BEGAIN PAF1 EDN2 SMAP2 MXI1 KLHDC7A KAT6B MAP1LC3B CNNM4 SERTAD1 BIRC3 CA6 TNIP1 FOSL2 SERPINI1 DST LRP1 GUCD1 UBE2R2 KXD1 EVL RIOK3 CELSR2 SCNN1B MYDGF ITGB5 WDR33 H4C4 PACSIN2 CCKAR TSPAN5 PFKFB4 DENND1A ARHGEF10 MEGF6 TMEM238L IL6R CARTPT RGS6 STK26 PTK2B KIAA2013 FOXD1 CYP1B1 CNOT2 C8orf88 TLE3 AFF3 SCRN1 NR2F2 NR1D2 TEX44 SLC2A4RG NAMPT PAG1 EPB41L1 FTH1 SPRED2 KDM2B BLCAP SSH1 NDRG1 EIF4EBP1 CACNG8 AP3D1 NSMAF FTO HDHD5 HOMER1 GTF2IRD2 CASZ1 PKP2 ACOT6 GLG1 RUNX1 NHSL1 MUC5AC PPP1R3G KIAA1671 FANCE PNPO CSRNP1 XYLT1 SRI KCNK15 SLC2A1 PWWP2B ALDOA CX3CL1 JUP TRPS1 SLC16A11 UPK1B SLC27A3 GSTA4 XBP1 CAPG PDE11A PTP4A2 PTPRH MRPL1 CST8 KCNG4 EDARADD SLC40A1 RAB10 ARHGEF16 PSG11 EYA1 LEO1 CLDN14 VEGFB SH2B2 MRPL45 KRAS STARD13 RPUSD1 TOMM40 TNFRSF14 PLA2G4D KRT19 NRK TMEM248 NVL SMG1 GJD4 N4BP3 FNTB BZW1 TENT4A RIPOR3 SLC51B IP6K1 OR9Q1 MBD3 BCKDK PPP1R3E UBE2V2 RETREG2 CCN4 CYFIP1 CHD1L LSM3 FOXA1 TMPRSS4 CDCA7L TMEM107 TH THAP8 SH3BP2 INSIG2 GRHL2 BCOR CBY3 ELAVL3 ASB9 ARHGEF6 TRPV4 SHKBP1 MATCAP2 TUBA8 CA5A ENO2 SLC19A1 DHRS9 ZDHHC7 SPINDOC RALGDS DYRK1B TFF2 SGSM2 GPR12 XRN1 SLC9A9 ADGRE2 GAPDH SPRY1 OXSR1 ASB7 RBCK1 ZNF217 PIGV TNFAIP8 XPO6 SNTG1 C17orf75 GNA13 HDAC3 HECW2 MANBA PANX1 BMP2 SSTR1 TMEM233 NMBR DTD1 ZNF653 NANP PHPT1 GPN3 RGS20 P2RY2 LSM12 POMGNT2 ARSG TMEM235 BNIP3L SIK1 RAP1GAP2 IER3 FAM241A HBA2 SMC4 SPICE1 TRAF7 MCF2 ASCL2 PSRC1 SREBF1 RTL8B COA1 NSUN5 STAT4 SLC6A6 FHL2 PTPRG OR13H1 TMTC2 JPT1 MEF2A EPS15L1 POM121 GMPPA GUCA2A NIPAL2 CANX AHNAK MMP13 NR5A2 ICE1 TSSC4 CMYA5 CLN5 CAMK1D AK2 SLA PTGS1 CXXC5 NAALADL2 MYBL2 ARMC1 CITED2 AGTR2 BHLHA15 MAP3K8 TJP2 PPP1CB DERA NOL3 NFU1 TRIOBP TBC1D22A ADGRL4 HAS2 IGFBPL1 ZNF385A EFNA3 SDC1 UPP1 PDGFRL SLC6A3 GRAMD4 DNASE1 GTF3A TMEM135 PGAM1 AKT1S1 VOPP1 KLK13 ENOPH1 SLC22A23 SKIDA1 SFMBT2 KCTD11 VMA22 RTL8C PRKCE SEMA6A TFRC TAF1B NADK MTUS1 HGD CISD2 H4C8 PABPC1 IKZF2 FGFRL1 TMEM45B CIPC SSUH2 TRPM2 MEAK7 IL38 RNF19A ZNF19 OSMR SMIM14 RELA ADTRP SHFL SLC10A1 DCBLD1 AACS DNAJB12 PPFIA4 HELZ NANOG KDM6B ACYP2 CAPN12 FHAD1 RAMAC ADAM29 AGPAT5 NUP210 BTG1 HS3ST6 HK1 RASEF ACBD5 SCARB1 TCL1A ARL5B DTNA SFTPD CCNG2 SH3BP5 FAT2 LRATD2 EMSY KRT37 CLPB BCAR1 CEBPD RNF6 SYT8 IQSEC1 FBL SERPINA2 MAB21L3 SMARCC1 NCOA3 TTC6 FAM117B SMYD2 EFNA1 TXNL4A NPHP1 RIT1 CCL28 LEKR1 AVPR1B VEGFC DDX47 BCAS4 STK38 COX8A NBN P4HA2 KAZN ANKRD33B UBE2V1 RASSF1 IGSF3 CEBPZOS PIEZO1 SERPINA11 GNAL RAP1GAP GAPDHS POFUT4 SIPA1L3 TBC1D1 NECTIN4 ACKR3 SEMA4F NOG NAT10 MMP17 DUSP12 COX15 MAGOHB IMP3 BDKRB1 C8orf58 HLA-DRB1 GDF15 HADH CHP1 GRB10 SMC2 GFRA2 PPP1R16A BCL9L SLC2A3 ARID5A S100B PRR7 RUVBL2 PAICS MRPL12 UBE2Q2 SFXN3 PRSS8 BCL3 ATL1 B3GNT5 DNAH17 SNX11 PGK1 PPFIA3 PAFAH1B1 H3C7 LDHD VEGFA PADI1 TRIM65 MALL RHOU ST18 EFNA5 NKAIN3 NFE2L1 TM2D3 NMT2 SLC25A45 FAM178B HCFC1R1 SOS1 KCNA5 NOCT IGFBP3 KIAA1217 GOLGA7B PNRC1 IRGC SASH1 UBE2O B3GNT4 LDHAL6B ELK3 TMEM94 TXNRD1 WDR86 PKIB PNKD GJA1 TFF1 PFKP TMSB4X SEMA4B PDIA3 TRIT1 SYK MTFP1 C16orf86 CSTPP1 TOB1 GTPBP4 PIK3C2A ALOXE3 PUS7 PPP1R37 GPD1L EEIG1 RNF212 S100P LRIG1 TP73 LHFPL2 DHRS4 SOX4 MID1 SAP30 COX20 EDEM3 SIGLEC15 FAM13A ECE1 MYEOV IGFBP4 KLF13 TRIB3 C8orf74 DNAJA3 PPP4R3B SLC75A1 TLCD3A EGLN1 MCHR1 ECT2L CDC42EP1 SLC6A19 TTYH3 MFN2 UBC PPAN-P2RY11 PLAC1 PID1 ATP5MJ NELL1 LHX6 RELT DHRS13 GSE1 MPPED2 CD40 WDR74 CRISPLD2 NAGS TTC34 DNAJC25 DNAAF11 DIPK2A DUSP5 PIM1 OTUD7B NDC1 MAP3K1 SHANK2 TMBIM1 PTEN KLHL31 MIB2 KCNJ6 KCNIP2 PLA2G2C YY1 KLHL38 LIMCH1 FXYD4 KCNE4 PBX1 MRAP2 PRMT2IP RAD23B PLAAT3 CFAP300 HDDC3 TRIM29 USP32 MED16 ZNF292 APBB2 RPEL1 GLRX CIART BTAF1 MTA1 MXRA7 BPNT2 RORC BLVRB MAML3 ZBTB37 ZNF789 ICOSLG B9D1 SAMD4A BARX2 GOLGA1 LYZL1 CCDC71L TET2 NUDT14 SNX29 TMEM134 PRR15 DAB2IP ABAT BICD1 MREG AVPI1 PRLH SPNS2 IRF2BP2 NHERF1 ABCA1 CBLB ADAM2 ISG20 PREX1 ESR1 MAPK10 CYP4F22 CAPZA2 ATG10 KPNA7 HBB IMMP2L NAB2 FRMD6 WFDC3 RDH11 ERG28 FSCN2 LPIN3 FAM53B SCD SLC9A7

Column: 41467_2021_21535_MOESM3_ESM.xlsx-Fig6m-Unnamed_15
Genes (1391): ALKBH5 RPEL1 EIF4A1 EDEM3 PDGFC CLMB RASSF1 SEMA6A LMAN1L FN1 MRPL1 MCF2 ATG10 CDK2AP2 CBLB TH WFDC3 ELK3 IQSEC1 TPI1 HAS2 ABTB3 MTCH2 DERL1 RAB11FIP5 MYDGF FSCB HBB NR1H3 CYSLTR2 BARX2 KCNH5 H3C10 RIOK3 ZCCHC3 RAB6A SIGLEC6 PLB1 RPS29 AACS TOMM40 LDHAL6B LRRC27 CTNND2 TEX14 RTN4 GLOD5 ESR1 XBP1 PTPRF MYL4 GMPR KCNMA1 SLC10A1 USP32 NAT10 LNPK UBC PRMT7 EPAS1 BCAS3 HS6ST1 GDF15 ACOT1 SLC75A1 DRC9 CHD7 ZNF653 ZNF148 THAP8 SLC13A1 NR2F2 DUSP16 DYNLRB1 TBC1D9 ULK1 SLC9A1 GSE1 FBL HACE1 NT5C2 GTF3A PPFIA3 BTG1 NPHP1 SNTG1 KRCC1 MRPL45 PREX1 ZNF395 RMND5B RIC1 KIAA1210 WDR33 BACH1 HDAC3 NHLRC3 C8orf74 JPT1 RAPGEF1 CYP1B1 TNFRSF11B SPATC1L CABLES1 RGS20 SPSB1 RABL3 DAGLB PPP1R37 KAZN JPH2 CAMK2A ARRDC4 RIOK1 ATL1 DST ZNF19 LRIG1 PFKL SLC35A4 PTGS1 CYP27C1 RELA TMEM74 TMSB4X DNAJC25 ARFGEF3 GUCD1 HAPSTR1 PEX11A DNAH11 TXNRD1 CRMP1 SMAP2 ABCA1 DEPTOR ALDH3B1 ST18 KDM4B LIMCH1 TTC34 OTULINL TRMU TMPRSS4 GLT1D1 KCTD14 WEE1 DHX40 QSOX1 PSRC1 MICALL2 SPIRE1 GLRX ARPC2 ASCL2 FOXJ2 MAP1LC3B KAT2B FIGN GTPBP4 ACTL7B SMAD7 IKZF2 E2F6 ARL5B EFHD1 SLC7A2 P2RY2 RGS6 CCDC183 ABHD2 KCMF1 SREBF1 CYP26A1 ARSG STARD13 STRA6 MANBA ARID5A GPR146 RTL8A RAI1 FAM53B NDC1 C8orf58 TCIM NAMPT KRT7 SLC35E1 PSG11 AKAP10 MOB3A SLC9A9 AFDN GRHL2 POFUT4 MNT SSTR4 PTP4A1 ERO1A MAGOHB JOSD1 NADK TLE4 TMEM135 VOPP1 SLC51B NFKB2 ST3GAL4 TF ACYP2 NMBR THUMPD2 IMMT YEATS2 P4HB BZW1 SNX32 MMD KLF4 H4C8 FXYD3 NARF CPQ MAP3K1 RASEF ALDOA SLC45A3 FASLG PAF1 EFNA3 IRX1 EPB41L1 PANX1 IPMK PTPRG PSD4 GMNC CCDC85C CLK3 NUP58 AK4 BCL9L FAM178B ISG20 FTH1 HBA2 DERA ROR2 ZNF750 FAM110C CD40 FAM162A ZFP64 DAZL MIF NUDT18 SLC35E2B CCDC47 NSD1 SPICE1 MDM4 LAG3 HCFC1R1 STK38 DENND3 TRIM65 SEC24A RIOK2 DTD1 FAHD1 NPR2 UBL4B PHPT1 TSKU PDK1 SHANK2 PALM2AKAP2 ETS1 LRFN5 INHA MICB BCL3 MSANTD3 IFNGR2 DHRS4 PGM1 TFF3 KCNN1 CDC42EP1 NVL TNFAIP8 PRKCA SYK PLAC1 QTMAN KDM3A ETAA1 PIEZO1 CX3CL1 RETREG2 ANGPTL4 KSR2 INCENP MATCAP2 STAU2 KIAA1671 BLVRB MIB2 TACC2 AREG KIAA1217 INHBB IGF1R TMBIM1 MBD3 S100P FGD5 TNIP2 PRR7 RIPOR3 EXO1 EIF4EBP1 WDR74 CRELD2 PPP1R16A MPPED2 RBCK1 OSMR XPO6 KDM4C RAPGEF4 NREP RCOR2 LRRFIP1 H4C4 APOLD1 AVPI1 SPAG4 PTPRB SUMF1 S100B CCNG2 AMZ1 SSH1 CHML ACBD5 ASB9 DUSP10 LDHD PPP2R5B BAG3 GRM4 LPIN2 IMMP2L NELL1 PNPO IL17C UBE2R2 FASN NAALADL2 NOL3 CABIN1 IBA57 DHRS2 WDR53 RARA CLDN3 SPINK4 PPP4R3B RIT1 FNTB DNAJA3 DNAJB12 ARHGEF7 PRR15 PABPC1 SDC1 EGFR SUSD4 CEMIP BHMT PROC AHNAK POMGNT2 ARID3B SMC4 TENT4A AVPR1B CST8 PDC ABAT KPNA7 KIF16B IRGC KCNV2 UPP1 PPP1R3G LRP5 DCAKD PDGFB PWWP2A ERG28 NEDD9 DHRS3 KRT80 TESMIN NRIP1 TRPM2 KDM2A MUC5AC PACSIN2 MYRFL TRIT1 IP6K1 PAIP2B KRT37 WDR86 ANLN PTPN13 TM4SF20 SNX29 RDH13 NHSL1 KCNQ1 ERMP1 ICE1 NXPH1 GPR37L1 OXSM SIRPD AK2 YWHAB TJP2 SERPINI1 PDE11A MMP13 KLHL29 MRPL17 BCOR CAP2 HMG20B LIF TNFRSF6B HMGCL SCD TUBA8 ODR4 SLC7A5 EIF3D MTBP GRIA3 TP73 TRAM2 MEAF6 FGF11 CA4 GRB10 EPB41L4B HES1 CDCA7L GNAL KRAS BHLHA15 FNDC3B PDK3 QDPR FXYD4 CISH CELSR2 KCNK15 FAT2 EPO ELF3 DDIT4 ID1 SRD5A3 GATA4 FGFRL1 ARHGEF6 PTPRM RPRD2 TMSB10 CRKL CFAP54 TACR2 CMYA5 TNIP1 GFRA2 PPFIA4 DPT CRYBG2 UBE2V2 DIPK2A IRF2BP2 C17orf75 DTNBP1 POLRMT SYTL2 AKT1 TRIB3 INSIG2 CAPZA2 SOX4 GBE1 DYNC1H1 HSPB1 KRT8 VEGFB KCTD11 DLG2 N4BP3 HEG1 DOCK7 HADH SEMA5B DNAAF11 MYBL2 RNF187 NAB2 USP28 ROBO1 KLF13 HBA1 SPOPL UPK1B PPP2R2A TAF4 EI24 C6orf132 DNAH5 EPS15L1 ARHGAP24 DHRS9 NMT2 FAM174B PRDM1 MYO7A LRATD2 ALOXE3 PGPEP1L PSMD7 PPP1R3E PC MAPK1IP1L TGFBI TCEANC ZNF778 ZNRF1 SLC28A1 ITGB5 RTL8C NUDT14 ATG16L1 LDLRAD3 TRIM29 FHL2 URM1 PKM DAB2IP COA1 C2orf72 ZNF217 LYN MREG MFN2 ABTB2 EEIG1 CSRNP1 TNFRSF14 IVNS1ABP MAP3K8 SIK1 NR1D2 TTC6 COBL TFRC SIAH2 HECW2 PFKFB4 FAM241A ZNF707 FGD6 PDLIM4 IARS2 SKIDA1 NFU1 POM121 PYGL PRELID2 FRMD6 CASP2 SFMBT2 PAPPA2 FEM1C INTS1 CLDND1 NAGS KIF13B SYNDIG1 TFF1 NOD2 GUCA2A SAMD4A LMNB1 VMA22 PIM3 RARRES1 NSMAF UBE2E1 DHRS13 DCBLD1 EYA2 SLC19A1 TMEM141 CAPN9 MED16 ZNF33B ECT2L TCFL5 SLC6A19 DOT1L PLXNB2 C1D SH3BP5 KCNG4 SULT2B1 NOG CYFIP1 DUSP3 NFIB KRT86 MYL10 GAPDHS PIM1 LOXL4 DDX50 TUBGCP2 TRPV4 SH2D4A SERTAD2 SOX2 DUSP5 SLC27A3 COX20 VDAC1 SNAP29 CAPG HELB EGLN1 GNLY SNAPC3 CYB561D2 HIVEP2 FSCN2 PAICS ATOH8 PNRC1 LARGE1 ARHGEF10 PCBP1 MRAP2 JUNB SDK1 GPN3 WDR45B CA6 SMC2 EFEMP2 ZBTB37 PIK3R1 CALR3 VAPB ZFPM1 BCAR1 PAG1 MYEOV TMEM235 CP NCKAP5 SLC29A3 FBXO42 ST8SIA6 PGA5 UBE2Q2 BMPER PRSS8 SPRYD7 SLC1A2 IL38 CD47 PINK1 DPP6 KLF10 OR13H1 COL6A6 EGLN3 OXSR1 IMP3 SLC6A3 CITED2 VEGFA LTBP1 SLFN11 ZDHHC7 RELT C8orf88 C1orf105 TMEM107 ITGB1 PLD5 SAAL1 MACF1 PPP1CB LDHA MTFP1 TMEM18 CLPB MYADM PARP16 ESCO1 H3C7 GJA1 VKORC1 ANKRD12 PLAC8 RASAL1 CIP2A DAAM1 LOXL1 SH2B2 TMEM233 PRKCE CXXC5 XRN1 GPT2 CLDN14 LPIN3 PFKFB3 MTFR2 DDX41 JMJD6 ARHGEF10L HELZ TFF2 HIF3A CPN2 KLHDC7A BTAF1 MORF4L2 IGSF3 GPI SFXN3 SYN3 LSM12 OTUD7B HOMER1 RHOB NAIF1 RALGDS SMYD2 RNF19A PPFIBP2 PMEPA1 PLAAT3 PDGFRL RIMKLA CASZ1 RDH11 ENO1 ECE1 TMEM134 SERPINA2 PARD6B DUSP12 ARMC1 PITPNC1 ZNF789 CHP1 MIDN PTK2B NLRP8 EVL GUCY2D HDDC3 FOXA1 TBC1D1 DNAH7 TSPAN5 PCF11 CAMK1D KCNA5 MCAT ARID2 TBK1 EDARADD ADGRG6 FOXN3 RAD51B FXYD6 ANKRD33B CARTPT ANG IL6R CEBPD SINHCAF ZNF185 RNF24 MRPL12 CNNM4 AMIGO2 NKAIN1 SFT2D3 CELF4 EFNA1 RAC1 TBC1D22A NCOR2 KDM6B BASP1 NDRG1 BCKDK DNAJC5B TCL1A ZBTB25 RAP1GAP2 ZNF84 SYNCRIP PIGV PIK3C2A SLC41A2 BEGAIN CHST7 MAPK10 EHF SLC25A51 PNOC TFAP2C ANKRD37 BCL10 HK2 DENND11 TLE3 RNF185 CRISPLD2 PREP OPA3 H4C16 SF3B2 NUP210 GHSR GMPPA TBX2 TMEM248 PTPDC1 SRGAP1 B3GNT6 PTDSS1 BRK1 ZSWIM2 PSMG4 EDN2 SRI ZFHX3 PAFAH1B1 DOCK5 WDR18 HBP1 GAPVD1 SPRED2 PPP1R3C FLNB DOK5 CDKAL1 RCOR1 TTYH3 PBX1 ADRM1 TPBG NR5A2 TEX44 SCNN1B MAML3 TMTC2 MTA1 CARHSP1 SHKBP1 CCDC71L DTWD2 ORAI3 RUNX1 SERPINE3 C14orf132 ATP1A2 HK1 SLC8A3 SNX11 ADAM29 SEMA4B NANP NIPAL2 CALM1 FTO CNOT2 ENO2 ZNF407 APBB2 PTP4A2 SLC9A7 HNRNPL SCARB1 SCN4B PRXL2B CBY3 RUVBL2 SBNO2 RAI14 PTPRH GRAMD4 BMP6 AFF1 FANCM CIART RASGRP1 OR9Q1 ARSA CCKAR KLK13 POU2F1 ATP5PO MCHR1 CNKSR3 ARHGEF16 CAPN12 DYNLL1 H4C12 SLA STK26 C19orf33 ACOT6 UBE2V1 GAPDH MZF1 NSUN5 CUX1 TOB1 SEMA4D TRIM33 SMIM14 KCNIP2 MINAR1 NBAS ACKR3 SYT8 YY1 VPS37B KDM2B ARLN DNAJB6 ICOSLG GREM2 XPNPEP1 GRPEL1 NEMF KANK2 VLDLR CHSY1 ODAD1 GSTA4 UXS1 AGTR2 CCNY PKP2 RPTOR RAD51C AIPL1 SMIM23 ENOSF1 DCAF13 MYOF NHERF2 CPXM2 CACNA1D NT5DC1 ATP5MJ ADCY1 TXNL4A SKI SPRY1 TRIOBP RBFOX1 BIRC3 SPINK1 LFNG ANKZF1 RNF183 HDHD5 CANX MXI1 SERPINA11 TMEM45A STK39 PTCH1 DENND4B NECTIN4 FOXD1 GNA13 CAT BLCAP LHX6 SACK1B CCN5 SLC2A4RG MXRA7 SORL1 TPD52 KRT19 DYRK1B CFAP251 GADD45B SBK2 B3GNT5 CRIP2 AP5Z1 ADGRL4 JARID2 GPR12 KAT6B STC2 TXN2 B3GNT4 MEAK7 CEBPZOS HACL2 PER1 AKT1S1 ATP9A NRK BCKDHA HERC3 SLC2A14 GEMIN7 HLA-DRB1 SERTAD1 CACNA1I ELAVL3 UBE2Q1 WASF2 HIPK3 SCRN1 PKIB DYNC2I1 VGLL4 IGFBPL1 BICD1 MT1X MTUS1 EOLA1 NOCT LDLRAD1 CLN5 COLGALT2 SH3BP2 SLC38A1 SFTPD TNFAIP3 RFPL4B NBN SEMA3B TAF1B IER5 KPRP PLOD2 ZMYND8 IFIT2 JUP CTSD MUC1 LPAR3 FANCE RNF6 BHLHE40 NYX DTNA CTDSP1 KCTD15 BCCIP IRS2 PTEN PGK1 CA9 CA5A TRAF7 TLE1 PADI3 CEACAM6 SMARCC1 TBC1D9B MKNK2 MAB21L3 DYRK1A CYP4F22 RNF212 TGFBR1 SRSF1 LRP1 GOLGA7B SPATA13 KCNS1 TMEM45B SLC25A43 VIPR2 ATOSA MOB2 PGAM1 TLCD3A MMP17 PDIA3 TSN GPD1L KIAA2013 PLA2G4D NNMT MIMS1 GPATCH1 ASB2 IGFBP4 FOXO3 TSSC4 CCN4 ARK2C SGSM2 SASH1 MEGF6 KIF26A KLHL38 EFNA5 COX8A PID1 CYP24A1 RAP1GAP FAM234B HILPDA AFMID PWWP2B RORC PUS7 BCAS1 AGPAT5 SSUH2 ANXA2R RPUSD1 CLDN23 CLDN4 UGP2 NARS2 PFKP CENPX ZNF292 ADGRE2 KXD1 RIPK4 C16orf86 BDKRB1 FOS ZSWIM5 DNAJC24 NR4A1 ADAM2 SH3GL1 UAP1L1 AFF3 EPHA3 BMP2 SVIL GPR157 NIBAN2 PPAN-P2RY11 SLC2A10 FHAD1 CFAP300 OR1I1 ADTRP PAIP2 BLVRA RNF223 GAL3ST1 CEMIP2 CFDP1 ENOPH1 ZNF704 ZBTB7B KCNE4 SERGEF GPRC5A PLA2G2C P4HA2 ZNF385A NAV1 VEGFC SLC25A45 ODF1 LYZL1 RAMAC DNAH17 TBX3 NCOA3 GTF2IRD2 SLC38A4 CTTN SLC2A3 ASAP2 WDR89 DSP LONP1 CCND1 BHLHE41 SPIN1 PRLH MRPS18A SOX12 ECE2 XYLT1 POGLUT3 TLE6 BNIP3 EYA1 EMSY SHFL DOCK6 TM2D3 FBRSL1 PNKD ZFP36 FBXO31 RBPJ SLC4A7 IER3 DENND1A TRPS1 AP3D1 COX15 PLEKHF2 BPNT2 PACRG CCDC34 VPS35L NFX1 ELP3 CHD1L SLC6A6 BCAS4 RTEL1 CLIP4 HS3ST6 TMEM94 MAP3K6 LSM3 KLF6 RIN2 SPINDOC RAP2B CIPC FAM181A CISD2 CCL28 ATE1 PTPRD ASB7 SLC16A11 RAB10 RNF157 SIGLEC15 HCAR1 SNAI2 EEF2K MED27 BAHCC1 BNIP3L SPP2 NOP53 GOLGA1 FLRT1 LMO7 B9D1 GLG1 TET2 TMEM238L NKAIN3 ARHGAP27 TFB1M EIF4B TFDP1 SMARCA2 LEO1 LRRC10B THOC7 MALL RNF126 RTL8B PTRH2 SLC40A1 AZIN1 PPP1R15A SAP30 LHFPL2 NIM1K SPNS2 MID1 STAT4 PXDN GALNT5 AKR1B1 KHDRBS1 SH3KBP1 ESRRG DPYSL4 NANOG CSTPP1 PRMT2IP ABCF1 FAM117B SLC39A14 IGFBP3 GPR160 KLF3 STC1 SOS1 MYO1B ALG10B ST3GAL1 P4HA1 DNASE1 KCNJ6 GALNT15 SMUG1 ACSF3 SIPA1L3 UBE2O S100A16 COL11A1 MIDEAS DDX47 PXDC1 CASK VCF2 PADI1 GPER1 SLC22A23 KLHL31 FAM13A KCTD3 FOSL2 GREB1 ANXA2 ITGAE XXYLT1 RYBP MLPH SLCO2A1 SRSF3 GJD4 SMG1 SOX9 PDZRN3 LEKR1 HGD SEMA4F ECH1 IMPDH1 PTTG1IP ASPRV1 EMC9 RHOU MEF2A RAD23B RAB40C AGR3 MDGA2 PDE4DIP NRCAM CAST TMEM65 PLIN2 NFE2L1 UBE2G2 PHACTR4 SSTR1 GRIK4 C1orf116 SLC2A1
